Gene lists read by software from the paper's tables and supplementary files (Rummagene). Names were converted to human gene symbols, whatever the organism studied; row order is not kept.

Genes (7): SLC2A1, SLC2A2, SLC2A3, SLC2A4, SLC2A5, SLC2A6, SLC5A1
Column: fncel-18-1445003.nxml-Table_1-Isoform

Paper: PMC11447523
